Paper: PMC7115550
Source: Rummagene, which extracts columns of genes from supplementary tables. Genes are given as human symbols even where the study used another organism, and not in the table's order.

Column: main.nxml--Common_name
Caption: recognized as known genes and classified according to their molecular function (selection shown in **Table 1**)  Selection of core-up-regulated genes in human MDDCs in response to ALVACCCL2CCL8CXCL10PBEF1TNFSF10ANKFY1ATF3BATF2GTF2BHESX1MAML2P8PMLTRIM22ZNFX1NCOA7SP110USP18USP41ISG20HERC5HERC6G1P2G1P3IFI27IFI44IFI44LIFIT2IFIT3IFIT5IFITM1IFITM3IRF1IRF7STAT1TRIM25OAS1OAS2OAS3OASLMX1MX2GBP1GBP4RSAD2DDX58IFIH1EIF2AK2LGP2MYD88TAP1CD69HLA-GSIGLEC1
Genes (52): ISG20, STAT1, IFITM1, MX2, CCL8, GTF2B, ANKFY1, OASL, ZNFX1, NCOA7, RIGI, CD69, ATF3, NAMPT, IFIT2, EIF2AK2, TAP1, IFI6, ISG15, MX1, TRIM22, IFIT3, OAS1, CCL2, HLA-G, MYD88, TNFSF10, IFI44, BATF2, IRF1, SP110, RSAD2, OAS3, PML, IFIT5, MAML2, HERC5, IFITM3, IRF7, SIGLEC1, IFI44L, TRIM25, OAS2, GBP1, GBP4, USP18, HESX1, CXCL10, IFIH1, HERC6, IFI27, DHX58
